Paper: PMC12130460
Gene lists read by software from the paper's tables and supplementary files (Rummagene). Names were converted to human gene symbols, whatever the organism studied; row order is not kept.

Column: 41467_2025_60185_MOESM3_ESM.xlsx-DataS6-StatisticOfAssociations-Statistics_of_significant_associations_for_each_measure_FDR-corrected_P_0_05_two-sided_Wald_test_in_GLM; 41467_2025_60185_MOESM3_ESM.xlsx-DataS8-Associations_nocov-Statistics_of_associations_for_each_measure_without_covariates; 41467_2025_60185_MOESM3_ESM.xlsx-DataS9-Associations_noimpute-Statistics_of_associations_for_each_measure_without_imputation; 41467_2025_60185_MOESM3_ESM.xlsx-DataS10-Associations_subgroup-Statistics_of_associations_for_each_measure_in_subgroup_analysis
Genes (1142): GUSB, IGF2R, GSN, BANK1, GYS1, ALDH1A1, SIT1, JAM2, MGLL, HRAS, RNF41, PLPBP, FGD3, CCL26, TIMP1, RHOC, CTSO, ARSA, TRIM24, ELOA, TNFRSF10A, GSTA3, FAS, ACSL1, TSPAN8, CA2, ADAMTS15, FGF19, BAX, MIA, EPS8L2, TNFRSF1B, MPHOSPH8, MOG, THBS2, WFDC12, IL1RAP, HAVCR2, FHIT, IL31RA, CD74, CRYGD, NOMO1, MMP8, SRPK2, TOR1AIP1, GDF2, CLIP2, MPRIP, PROCR, SSC5D, GGT1, GGH, CFI, SULT2A1, F10, VPS37A, F11R, DPP6, PRSS8, SMOC1, CRELD1, CCN3, STK4, ACP1, BATF, KRT5, SAMD9L, CNPY4, CCL28, PRTFDC1, CEACAM1, RTBDN, RASSF2, GPR101, IFNAR1, GPR15LG, TXNDC5, LGALS8, SCG2, THOP1, IL13RA2, LRP2, AMBP, CRLF1, STK24, NPDC1, TNFRSF6B, AOC3, PEBP1, TF, CFP, GZMH, LRTM2, ZBTB16, CKB, LACTB2, IL9, CD69, CERT1, SNAP29, PTPRN2, ANG, VPS28, SHISA5, MCAM, SART1, YES1, SLITRK6, FGA, TDP1, GALNT2, IGSF3, AFM, CFHR5, GSTA1, UPB1, PRRT3, NXPH3, APLP1, NOTCH2, CFD, NMT1, FAM20A, BTN3A2, RTKN2, ACAN, LRPAP1, SEMA4C, FKBP7, OPTC, ABHD14B, BACH1, SERPIND1, MIF, CFH, ELOB, LCAT, FAM171B, SMOC2, NUDC, HAGH, SETMAR, USO1, SMAD1, AKR1B10, CC2D1A, PSMG3, CST6, LONP1, SCRN1, ST3GAL1, MGMT, ADH1B, PLCB2, DIPK2B, NFASC, ICA1, FABP1, TBL1X, EDN1, HDGF, TNR, CNST, MSTN, F9, SCGB3A2, LAIR2, NTRK3, BRD2, TBC1D23, IL21R, IFNL1, TBC1D17, RBP2, PVR, PDZD2, HSPB1, COX5B, ART3, SESTD1, AREG, STC2, APBB1IP, ERMAP, C3, IL17RB, MYH4, GBP4, CD2AP, FSTL3, MST1, MANF, GFRA1, ISM1, STXBP3, RABGAP1L, SCN4B, MSR1, PILRA, ZNRD2, MMP9, LRRN1, RAD51, GFRA3, TCN2, S100A13, CCL21, IL36R, SCAMP3, AKT3, NFIC, IPCEF1, CLSPN, OPLAH, SHMT1, SERPINA1, FSHB, CD84, IFIT3, PAG1, HTRA2, GOLM2, ISLR2, IGDCC4, FOLR2, NT5C3A, HSPG2, PAMR1, SPTBN2, INHBB, TBCC, FABP4, IL6ST, NCK2, ROR1, LGMN, CEP43, SHH, BCAN, LILRA2, PILRB, OPHN1, WFDC2, TBC1D5, BPIFB2, GRAP2, FCER2, CCL25, CLEC3B, LHB, SMPD1, RNASE1, IGFBPL1, CDH2, ANXA2, KLK1, CXCL11, HRC, ADGRG2, FNTA, METAP1D, FABP5, PTH, CNTN1, TARBP2, CKAP4, CDCP1, DXO, FGFBP1, TCOF1, WFIKKN2, TGFBR1, AXIN1, TFF3, DKK4, CCL15, CGA, IL17C, AKR1B1, PCBD1, MB, C19orf12, TBCB, CBLN4, PTGDS, CRHBP, TDRKH, LBR, PIK3IP1, B4GAT1, ECHS1, ITGB1, CHL1, AHSG, ATP6V1F, FBP1, CALCOCO1, CHCHD10, SH2D1A, PRKAR2A, DAPP1, ASGR1, MAP2K6, MAP4K5, CBLN1, CTSB, MET, PRR5, CSF1, CD22, KIFBP, PAK4, IL19, LAT2, TFPI2, MPO, NFKB1, HSPB6, CEMIP2, OXT, EFNA4, APOM, DPP4, S100A4, TAX1BP1, CDH23, CNTN3, CD274, IGFBP1, SHBG, CDC27, NHERF2, CA1, CNTNAP2, KYAT1, SH3BP1, CNTN5, CTSD, NELL2, SIGLEC10, ENG, STIP1, ANGPTL3, LY96, COMP, CDHR2, VSTM2L, DOK2, ACAA1, OXCT1, AGXT, CIT, CD302, SMAD5, IL1R1, ASAH2, IL10RB, CA6, CA5A, CGREF1, VTI1A, SLC16A1, SLC39A5, TSNAX, HGFAC, CALY, PRKRA, ERBB3, DRG2, TMPRSS5, BRSK2, PSMG4, HPCAL1, ACE2, TUBB3, ARSB, GPD1, ADA2, CDC37, PPP1R14A, MN1, HEPH, TGFB1, TXNDC15, AHCY, SULT1A1, CSF3, BECN1, CD276, NUDT5, CPE, MRPL28, IL1RN, RGMA, PDP1, VSIG4, PTPRZ1, MFAP5, ITGB1BP2, UNC5D, PPCDC, PSME2, SLAMF7, SERPINB8, CIAPIN1, IGSF9, RBP7, IL6, GFAP, ITGBL1, PPP1R2, C7, KLB, PRL, STAM, GDNF, LRRC25, SH2B3, CSTB, SPRY2, DPT, SCPEP1, CA14, ARHGAP1, COL18A1, MPI, FTCD, ADAM12, PPIB, HGF, UBE2Z, TGFA, LRCH4, KIRREL1, ABL1, KCNC4, QDPR, PROS1, SIRT2, LYN, NBL1, LTBR, AKR7L, TNFRSF11B, OGA, CD300E, EGFLAM, ADAM22, HSD11B1, WFIKKN1, MEGF10, HSPA1A, TEK, CLEC2L, PRTG, FASLG, LAMP3, IL1B, DCXR, PLTP, PPP1R12A, LPO, SFRP1, CACNA1C, ACP5, ATP6AP2, DARS1, MITD1, NAA80, ASPN, SRC, CSH1, PGF, OSCAR, PPP3R1, SNRPB2, KLRF1, COMT, TNFRSF13B, CSF2RB, SPOCK1, DNMBP, ADAM8, PLA2G1B, PTPRS, OCLN, LEPR, PIGR, HSD17B3, PLIN1, PLAT, P4HB, STX4, ANGPTL2, LRRC37A2, PRDX6, KHK, ULBP2, CEP85, SELPLG, SLITRK2, CTRL, IQGAP2, GBP6, SLC13A1, CTF1, WWP2, UMOD, PTX3, MRC1, CD38, SCARF1, TIA1, C1R, RBKS, CD177, IRAG2, SCGB2A2, NFYA, ERBIN, MUC16, DCTN6, PALM2AKAP2, SEZ6L, DLK1, SUSD1, MZT1, ACHE, MDK, WNT9A, ARL13B, C5, SERPINB9, MAP3K5, PRKAB1, LYAR, BAG3, HARS1, APEX1, NOS2, DFFA, WDR46, CASP10, ANXA3, GOPC, CDKN1A, CLEC4D, CDHR5, SLC4A1, HJV, OSM, EIF4B, S100A11, BMP10, IL12RB2, ACY1, FOXO3, PLCB1, NCAN, GLP1R, GDF15, DSG2, SLC27A4, RILP, LTBP2, GNE, SNX15, ATOX1, SIAE, NFKBIE, TRIAP1, TMSB10, CASP3, CDK1, HMBS, SSC4D, MICALL2, SEZ6L2, SFRP4, PIBF1, GPR158, GRK5, COLEC12, SERPINB6, FURIN, LYVE1, GAS6, CHAD, CD27, TIMD4, EDAR, SEZ6, NINJ1, CCER2, PTS, GRIN2B, GIPC2, STC1, TREM2, CDSN, PIK3AP1, DHPS, BCHE, KIRREL2, APOF, PRDX1, ATXN3, COL15A1, SMNDC1, CCDC28A, SCARB2, PRDX2, CA3, MAVS, SCGB1A1, AHSP, THBS4, BID, ITGA5, PARK7, PRDX3, CRELD2, EDA2R, PRDX5, RBP5, TNFRSF4, NUP50, GOT1, CTSL, NFATC1, FKBP5, ANXA11, SERPINA3, MEP1B, NCAM1, TRIM5, TMED10, ANGPTL4, PCDH9, EIF4G1, CCL19, CNTN2, CPM, IGFBP4, FGF20, PPP1R9B, TPP1, TACC3, CTSS, BAG6, PKLR, FOLR1, DYNC1H1, DMD, FETUB, KIF20B, CNTF, ZHX2, BTC, A1BG, LDLR, MYBPC2, DIABLO, PLA2G4A, DMP1, FGF2, HAVCR1, NXPH1, TYMP, PRCP, CRH, CLMP, ROBO1, ENAH, LILRA4, RBFOX3, SERPINA7, ING1, LRP11, ENPP6, ITGB6, CD300LF, BIN2, ADH4, BCR, CAPG, CCL3, PDXDC1, FGF5, DECR1, MAX, ENPP2, CD72, IRAK1, BRME1, TEF, NUDT10, MMP10, F7, HSPA2, TGFBR2, ADGRV1, CPPED1, NMI, ADGRG1, METAP2, SCLY, NIT2, EPHA2, VPS53, GP6, SYT1, GALNT7, NPTXR, DNAJA2, TFPI, RGMB, ST6GAL1, SMPDL3A, ENPP5, SELE, FABP3, MTUS1, MESD, DBI, SPARCL1, CA12, PSIP1, CEND1, EZR, MTSS2, PRND, CD59, FXN, APCS, LPP, SCARA5, RRM2B, ATP6V1G1, PDLIM7, SPON2, SCG3, ACTN2, ARG1, CHRDL2, WASF1, GPI, CLEC4G, LGALS9, SRP14, TAFA5, LACRT, FCGR2B, CASP2, EGFR, NCF2, SUGT1, YTHDF3, FAM171A2, CEACAM5, RWDD1, SKAP2, BLNK, PBLD, ICAM5, NECTIN1, PLA2G15, AZI2, AK1, ARHGEF12, VWA5A, GRP, ROBO2, CDKN2D, LGALS4, KITLG, USP28, LAT, SLIT2, DDI2, FGFBP3, LUZP2, FAP, IGSF21, IMMT, TRAF2, TNFAIP8, GUCA2A, FRMD4B, THY1, MSRA, MXRA8, KLK6, SIGLEC1, PLA2G2A, ADAMTSL2, VWA1, LRIG3, FUOM, SSNA1, TNFRSF10B, AIFM1, CMIP, INPP5D, PACS2, NUB1, CRADD, PTPN1, CLIC5, PLAU, CCL16, ITGAM, CFB, KLK4, PLB1, TOP2B, INHBC, OMD, LRRFIP1, KIAA0319, QPCT, IGFBP6, CORO1A, MZB1, MPIG6B, RANBP2, LILRA5, GFER, FKBP1B, RARRES2, SLITRK1, CLEC14A, COL6A3, CDH15, AFP, CHLSN, B4GALT1, FYB1, FUS, PGLYRP1, CDH5, SDK2, ANGPT2, KAZALD1, CILP, ADAM9, RAD23B, SOST, ACTA2, VWF, CST3, PI3, IFNLR1, LILRA3, CASP7, TXNDC9, STK11, DBNL, PDZK1, AGER, GBP2, PBK, PDCD5, CRKL, SEMA3F, TST, KRT18, CASP8, TJAP1, TRIM21, DNAJA4, NECTIN4, AGRN, ATXN10, DPP10, FADD, PTPRB, COL4A1, NPY, CAT, IL18R1, MAMDC2, PLEKHO1, ITGA11, CEACAM16, DNER, HNRNPK, ADM, BTN2A1, TREH, SORCS2, CLNS1A, HCLS1, PTPN6, GRN, PRSS53, BRAP, STAT5B, STAMBP, PPP1R12B, CANT1, ANXA4, ARHGAP25, ICAM1, PCBP2, PENK, TJP3, CHMP1A, MEGF9, PON3, MATN2, OTOA, CEP20, ANPEP, AIF1, DSG3, LGALS1, FLT3LG, HGS, LAIR1, CLSTN3, OTUD7B, AKT1S1, VTA1, IRAK4, CD34, NELL1, STX8, NAMPT, PTPRR, CES1, DDX1, TXNRD1, TCTN3, IGFBP2, BSG, DGKA, HNRNPUL1, OGN, CEACAM8, RNF5, ATP1B3, PTPRF, OLFM4, NOS3, SNAP23, GHR, LRP1, AK2, VAT1, BOC, CHGB, TFAP2A, MED18, DPY30, NHLRC3, CD93, SERPINB1, DCBLD2, PLAUR, CD99L2, EIF4G3, PKD2, DKK3, RNASE3, ADAMTS16, CD40, CLC, CALB2, HNMT, MAD1L1, DAB2, CHRM1, AHNAK, IKBKG, CA13, RTN4R, PSMD1, DEFB116, PFKFB2, CRIP2, LSM1, NPL, FLI1, SERPINF1, CD300LG, COMMD1, SAG, LIFR, LILRB4, FXYD5, TNFSF13, SMTN, IL2RA, EGLN1, MAPK9, XG, NSFL1C, CALB1, NTRK2, FIS1, FGFR2, TPSG1, CCL4, PODXL2, CD200, ITGB7, DAG1, LEP, DDT, ITGAV, BAIAP2, KDR, GADD45GIP1, TNFRSF1A, CXCL5, SPP1, ORM1, DSG4, CDH3, HBZ, PARP1, INPP1, EPHA4, RNF149, USP8, IMPA1, MMP1, TXLNA, TANK, SNAPIN, VASH1, C1QTNF5, TMOD4, NOTCH1, SNX9, FCAR, IL5RA, FOXO1, BIRC2, IL32, CTSC, SERPINA11, CTHRC1, PAEP, HYAL1, LGALS3BP, PDCD6, FOLR3, SPINK6, TNFAIP2, COL1A1, SORD, ICAM4, MYBPC1, HDGFL2, AOC1, MNAT1, RTN4IP1, PRKAR1A, NBN, HEG1, RELT, PSPN, GAPDH, VNN1, CTNNA1, FABP9, CDON, ITGB1BP1, CCL24, FKBP4, INPPL1, MEPE, RNASE4, LAP3, SOD1, VWC2L, PLG, ICOSLG, TNFRSF21, CPVL, FGR, REN, TNFRSF11A, C9orf40, RIGI, BLMH, MMP13, ENO1, HAO1, OMG, FCRL1, EPHA1, MAGED1, ATP5IF1, DOK1, MCFD2, ENO2, STAB2, BMAL1, HEXIM1, DCTN1, NPHS1, ILKAP, IL20RB, ADAMTSL4, C4BPB, LY75, HS1BP3, ARL2BP, CACNB1, GOLGA3, ITGA2, VGF, ERBB2, CCN5, NUCB2, LPL, C1orf116, CCL5, PALM, EBAG9, AMPD3, CHI3L1, MAP1LC3A, FGF21, CXADR, PRELP, OBP2B, PMVK, BNIP2, NGRN, TNFSF10, VWC2, ENTR1, MVK, ADIPOQ, DCC, GZMA, PRAP1

Column: 41467_2025_60185_MOESM3_ESM.xlsx-DataS11-proteinStruct_MR_5e-6-Forward_MR_analysis_results_protein_to_neuroimaing_metrics; 41467_2025_60185_MOESM3_ESM.xlsx-DataS12-Pleiotropy_assessments-Pleiotropy_assessment_for_the_significant_results_of_forward_MR_analyses_protein_to_neuroimaging_metrics
Genes (59): BTN2A1, BTN3A2, CRLF1, ENPP6, PLAT, NELL2, PARP1, LEPR, IL31RA, MAVS, IRAK1, PAK4, ITGB6, INHBC, LRRC37A2, BLMH, TGFBR2, ADM, HPCAL1, REN, FAM20A, CA3, OMD, PODXL2, FKBP5, DSG3, PRSS8, NHLRC3, F11R, FYB1, SULT1A1, PTPRZ1, ZNRD2, CCL28, ATOX1, SCAMP3, GUSB, HEXIM1, ST3GAL1, OXT, NCAM1, IKBKG, MZB1, PTPRF, FAS, COMT, AGER, VWC2L, SETMAR, NPTXR, MSRA, CD300LG, ITGA11, PAMR1, CHAD, TNFRSF4, CASP3, RHOC, CA14

Column: 41467_2025_60185_MOESM3_ESM.xlsx-DataS13-proteinStruct_MR_5e-8-Forward_MR_analysis_results_protein_to_neuroimaing_metrics; 41467_2025_60185_MOESM3_ESM.xlsx-DataS14-Pleiotropy_assessments-Pleiotropy_assessment_for_the_significant_results_of_forward_MR_analyses_protein_to_neuroimaging_metrics
Genes (44): ST3GAL1, NOMO1, CCL28, ARSB, LRRC37A2, ENPP6, BTN3A2, GUSB, LEPR, CNTN2, ITGB6, RGMB, MOG, OMG, BTN2A1, COMT, CERT1, NHLRC3, EDA2R, IL6, SEZ6L, PAMR1, NCAM1, FAP, NCAN, SETMAR, TFPI, SMOC1, IL31RA, FAS, ATOX1, INHBB, MDK, INHBC, CRELD2, TNFRSF4, CTF1, ITGA11, CA14, KIAA0319, REN, DSG3, CTSD, LACTB2

Column: 41467_2025_60185_MOESM3_ESM.xlsx-DataS15-StructProteinMR_5e-6-Unnamed_1; 41467_2025_60185_MOESM3_ESM.xlsx-DataS16-PleiotropyAssess_5e-6-Unnamed_1
Genes (34): ADM, DSG4, OMG, CSF1, PRND, WFIKKN2, BRME1, CA14, KIAA0319, NCAN, RTN4R, FSTL3, LRTM2, CNTN2, KLK6, CD300LG, TGFA, SOST, CDSN, GDF2, PTPRR, NXPH1, NOMO1, ELOA, B4GAT1, MIA, SH3BP1, ACAA1, MSR1, LY96, CD93, SETMAR, BCAN, MOG

Column: 41467_2025_60185_MOESM3_ESM.xlsx-DataS17-StructProteinMR_5e-8-Unnamed_1; 41467_2025_60185_MOESM3_ESM.xlsx-DataS18-PleiotropyAssess_5e-8-Unnamed_1
Genes (72): CCL21, OMG, OXT, TBL1X, CD93, MSTN, ELOA, CA5A, PLA2G15, B4GAT1, CNTN5, LEP, FOXO1, DPP6, ART3, ITGB1BP2, ROR1, ITGA11, PTPRN2, FAP, PLA2G4A, NMT1, MOG, PRND, ACY1, FABP4, CDKN2D, SCGB1A1, CALCOCO1, SNX9, TMPRSS5, HNRNPUL1, FHIT, TACC3, TREM2, NPTXR, DAG1, PALM, CD300LG, CRLF1, BCAN, SLITRK1, PARK7, SETMAR, LRTM2, DNER, KLK6, SH3BP1, RTBDN, ARSA, FCER2, SCLY, HEXIM1, ITGB1, PRSS8, ARHGAP25, LPO, LRRN1, TNFRSF10A, FAM20A, VGF, NCAN, CDKN1A, PTPRZ1, SEZ6L, CALB1, CASP10, RILP, GSN, ISLR2, PDLIM7, ENAH

Column: 41467_2025_60185_MOESM3_ESM.xlsx-DataS19-proteinDiseaseMR_5e-6-Forward_MR_analysis_results_protein_to_disease; 41467_2025_60185_MOESM3_ESM.xlsx-DataS20-Pleiotropy_assessments-Pleiotropy_assessment_for_the_significant_results_of_forward_MR_analyses_protein_to_disease
Genes (9): LRRC37A2, BTN2A1, ENPP6, INHBC, FAM20A, HEXIM1, TNFRSF4, BTN3A2, FKBP5

Column: 41467_2025_60185_MOESM3_ESM.xlsx-DataS21-proteinDiseaseMR_5e-8-Forward_MR_analysis_results_protein_to_disease; 41467_2025_60185_MOESM3_ESM.xlsx-DataS22-Pleiotropy_assessment-Pleiotropy_assessment_for_the_significant_results_of_forward_MR_analyses_protein_to_disease
Genes (18): CA14, BTN2A1, LRRC37A2, LACTB2, PAMR1, SETMAR, RGMB, INHBC, CERT1, ITGB6, NHLRC3, FAP, BTN3A2, CRELD2, ENPP6, NCAN, EDA2R, TNFRSF4

Column: 41467_2025_60185_MOESM3_ESM.xlsx-DataS23-diseaseProteinMR_5e-6-Unnamed_1; 41467_2025_60185_MOESM3_ESM.xlsx-DataS24-PleiotropyAssess_5e-6-Unnamed_1
Genes (9): MAVS, PAMR1, LEPR, BTN2A1, TNFRSF4, REN, AGER, ENPP6, F11R

Column: 41467_2025_60185_MOESM3_ESM.xlsx-DataS25-diseaseProteinMR_5e-8-Unnamed_1; 41467_2025_60185_MOESM3_ESM.xlsx-DataS26-PleiotropyAssess_5e-8-Unnamed_1
Genes (9): FAP, ARSB, PAMR1, LRRC37A2, ST3GAL1, TNFRSF4, MOG, ENPP6, FAS

Column: 41467_2025_60185_MOESM3_ESM.xlsx-DataS27-Mediation_analysis-Statistics_for_Mediation_analysis
Genes (10): OMD, ITGA11, PTPRZ1, NCAM1, OXT, NELL2, ENPP6, ITGB6, LEPR, ADM
